Paper: PMC7398064
Gene lists read by software from the paper's tables and supplementary files (Rummagene). Names were converted to human gene symbols, whatever the organism studied; row order is not kept.

Column: 13046_2020_1632_MOESM1_ESM.docx-0-Unnamed_1
Caption: research purposes. The clinical information regarding the samples is collected and summarized in Table **1**  Additional file 1: Figure S1. The PDCD6 expression in different patient samples from the GEPIA database of different kinds of diseases. Figure S2a. PDCD6-KD and c-Raf-KD inhibited the MAPK pathway. Figure S2b. Combined downregulation of PDCD6 with oxiliplatin effect on cell proliferation in HCT116 and HCT15. Figure S2c. Cell proliferation assays on RAF709 and Trametinib treatment. Figure S2d. Colony formation assays on RAF709 and Trametinib treatment. Figure S3a. Representative immunohistochemistry images of the expression of p-c-Raf, p-MEK, c-Caspase 3 and p-Stat 3 in xenograft tumors from nude mice subcutaneously injected with HCT116 cells. *, P < 0.05. Figure S3b. HE staining showed the influences of PDCD6-KD and PDCD6-OE on mice tumor samples. Table S1. Characteristics of 93 patients with colorectal cancer included in the study. Table S2. For the knockdown of human PDCD6-specific shRNAs. Table S3. For the knockdown of human PDCD6-siRNA and c-Raf-siRNA. Table S4. Oligonucleotide sequences used in reverse-transcription PCR and real-time PCR
Genes (19): PTPN7, CACNA1H, GADD45B, NTRK2, PDGFA, JUN, FGFR4, DUSP5, PDCD6, NFATC1, RASGRF1, PLA2G4A, CACNA1G, MYC, MECOM, DUSP10, RASGRF2, DUSP2, CACNB4
